Paper: PMC8464096
Source: Rummagene, which extracts columns of genes from supplementary tables. Genes are given as human symbols even where the study used another organism, and not in the table's order.

Column: 13195_2021_905_MOESM3_ESM.docx-0-Gene
Caption: diagram depicting the process of the MR analyses is shown in Fig. 1. The 2**3**  Additional file 3. Summary statistics for the genetic variants used to assess the effect of herpesvirus infections on Alzheimer's disease in the present Mendelian randomization study
Genes (10): HLA-A, HLA-B, HLA-DQB1, IFNA21, MICB, POU5F1, RNF39, TCF19, TNXB, TRIM31
